Paper: PMC12153895
Gene lists read by software from the paper's tables and supplementary files (Rummagene). Names were converted to human gene symbols, whatever the organism studied; row order is not kept.

Column: cancers-17-01805.nxml-Table_2-Affected_Gene
Genes (7): FANCA, FANCD2, FANCE, FANCF, FANCG, FANCL, PALB2
